Gene lists read by software from the paper's tables and supplementary files (Rummagene). Names were converted to human gene symbols, whatever the organism studied; row order is not kept.

Genes (866): IFT70B DTWD2 VOPP1 FAM81B KIF15 INO80D EMX2 POU4F2 MYB FPR3 TMED7-TICAM2 MECP2 FKBP15 MED13L PPP1R9A ARID4B NCR3LG1 FKBP1B ZNF527 CCNDBP1 PRKD1 IQGAP2 TIGIT ARL13B TMEM154 ZNF286A POLR3C MAPK8 ZNF891 SLC16A7 RIT1 SRPK1 ADGRF1 TBC1D32 ARHGAP18 NASP ABO EPB41L3 ITPRIP RNFT1 GNPNAT1 GFPT1 JCAD SLC2A12 EFHC1 WWP1 PLXNA2 PAQR9 CCDC43 SLA LHFPL6 L3MBTL3 KCNE5 CNNM2 MIOS ZC3H13 DGKG STBD1 MTHFD2L MARF1 KANK2 PNPLA5 SSTR2 CAV2 ZNF257 PCDH11Y OVCA2 ALPK1 MED15 SLC5A11 C5orf63 CLEC2D TLE4 TNFAIP8 PUS7L ELP3 EML3 MRPS23 ALDH1L2 MMP1 DCK PTPRR SPDYE5 EIF2AK2 NRG3 LARP7 ZNF398 FBXO21 HRH1 FBXO22 DGKK GBP6 RAP1A ODAD4 MTAP SGPL1 ADAM10 TSPYL1 TAFA2 XPNPEP3 ANKS6 ITGA11 RLN2 INTS6L CSTPP1 DLG2 KCNJ6 EXOC5 SLC37A1 NUDT12 MIB1 PTPRT CAPRIN2 NCSTN NXF1 AP4E1 FREM2 ERP27 FAXC CEP85L NFAT5 ZBTB46 USP31 TMEM231 IRAK2 RIMKLB RAD52 RRP15 C1orf116 SAMD3 PLXNA4 ERG HAO1 TARS3 SENP1 NEDD4 SRP19 AP5M1 NBPF9 TOMM5 COL27A1 FAM124A RIMS1 RBM5 YWHAH BEST3 NHERF2 MAS1 SHTN1 GNPAT TMEM35B DENND4A VMAC IL11 ITIH6 TIPE1 PHC3 LUC7L3 P2RY8 VRK2 CDKL5 SUGT1 DCTN1 IRGQ SOCS7 PTPN22 BTNL3 CASP10 ASRGL1 KLF7 ROCK1 NUDT10 ERBB4 ZBTB26 NBPF3 WASHC4 GABBR2 CTBP2 SDC4 FOLH1 AIRIM TNIK CAMTA1 SSX2IP STXBP5L ARL10 FAM186A OSBPL9 SLC6A12 YJEFN3 CD300LF SORL1 NCOA7 BCAP29 FAM241A ASH1L PAPPA FAM120C SLC35F5 RAB30 LILRA2 ELOVL6 GXYLT2 UTP25 CYREN MRPL27 PLEKHA3 ANTXR1 UNC13B GFOD2 SUSD6 PGF TTC39B NBPF11 MPHOSPH9 PCDH7 CD160 NFS1 PDGFA ADRA1D WAC SLC25A12 WNT2B PKIA ZNF506 ELAVL2 LNPK FAM204A RTN1 ARHGEF38 HSD17B2 RDX PTEN ADGB IMPG2 MKKS XPO4 KLHL14 LUC7L2 MDM2 HEY2 GPM6A PGBD1 CDH10 THOC1 TRIOBP RFC1 PPP4R4 DLG4 PMFBP1 CSRNP3 ZNF639 SLC35E3 C4orf50 ZSWIM9 SAMD14 DTX1 SLC24A2 MAP3K2 USP8 MRPL42 ZNF445 TTC7B LINS1 IGSF6 TRIM5 PCDH11X SLC1A3 SMR3B H1-0 SLC7A7 ADGRF5 TMTC1 CA5B PRL TSPAN14 TPST2 ZSCAN5B RBFOX2 CUL3 DYNLT5 ENTPD3 AFG2A ANAPC1 POFUT1 ZNF609 SLC30A2 TBCK NOTUM SNX13 LRP2BP GCSAML ZNF485 EMP1 MACF1 ROCK2 CLEC5A PLLP EFEMP1 ARK2C EIF2S1 CWH43 SON MRE11 CTSC CIMIP6 RAB8B CD3G CFAP47 NBPF12 AIF1L CTNND2 BSDC1 KIF6 ACTR6 FAM168A NSMCE4A PGGT1B DPY19L2 ANKRD44 DBT BAMBI SACK1F NBPF14 SERTAD1 BTNL9 NKAIN2 PRDM16 GATA2 ADAMTS3 ZNF556 DIO2 GPRC5A TLCD2 A1CF PARP11 ZNF382 ZNF675 RPS6KA5 GNL1 PIK3C3 SLC30A8 LRRCC1 KCNG4 DNAJC24 ZNF329 HDX PGAP1 CREM MRAS DRAM2 WDR48 ITFG1 FUNDC2 LHX6 NAAA AP3D1 JOSD1 WTIP ARHGAP6 GABRG1 ELK4 GCA ST8SIA5 FKTN CFAP97D1 MRPL33 MCPH1 CYP1B1 PTPN4 HRH3 MGA DQX1 AKAP13 CNTN6 PRSS35 SNX1 TGFBR2 TBCCD1 IRX6 TLR4 CCDC90B KMT2E HECW2 LTBP4 DHRS4 ZNF555 ATP11B BPNT2 BSCL2 TRIM44 MRO CMC2 ZNF26 ITGA5 ARIH2 TBC1D4 CASZ1 NUGGC GULP1 TMEM245 NHSL2 EEIG2 BAAT WDR89 RIOK2 ST8SIA1 SKAP1 MAB21L3 CHST9 FRMD7 NBPF15 NYAP2 ZNF347 CYP8B1 TRAF3IP2 PHF12 RGS2 CCL28 CCDC14 LRRK2 PEX11A CREB1 BACH1 CHSY3 NBPF10 FZD7 GGA3 SMAD2 NEDD8-MDP1 NPDC1 INA PHF10 ZNF599 KAT7 ZNF341 CFAP43 ENAH ATP13A4 IL33 GRIN2B CLK3 PTCHD1 COL1A1 CDH7 RAB3C GLT6D1 CC2D2A TSHZ1 ARHGAP30 MGAT5B SLC13A5 LDAH RAB39B ZFP14 PDZD9 ZNF850 RORA INIP NCBP3 FIGN ZNF273 DDX25 NRXN1 NSD1 ANKIB1 SOX6 ST6GALNAC3 USP42 PLAC8L1 CFAP58 FLRT2 XKR4 RSF1 PHF7 CDK9 ZNF365 ZDHHC15 FARP2 CHD2 GSTM3 THOC2 ILDR2 SAMD13 GOLGB1 ZNF66 PGBD4 ZCCHC7 ALDH2 HAS2 PLA2G2C MAP2K4 SNX16 LRRC8B PPWD1 FCGR1A VWA3B SMC1A HLA-A AMMECR1 ATG2B TFE3 CD44 MTX3 KLRB1 LYRM2 APCDD1 PUDP TECRL SEL1L LMO4 RAB22A TRPS1 MAP3K15 DPP10 LAMP3 PCNX4 KCNQ3 SLCO1A2 ERVW-1 SOWAHA TOR1AIP1 DGKB MUC13 MRFAP1L1 PIGX GOLIM4 STXBP4 WDPCP SASH1 NHLRC2 ZNF708 WSCD2 RBM7 CACNG8 TMEM132C NCAM2 CYFIP2 IL18BP NPM1 SMARCC2 OTX2 MAPKAPK2 KMT2A SP1 GPR88 MGAT4C SUPT4H1 ST18 CFLAR RPAP2 LSAMP ZNF486 DISP2 OASL IFT81 ARHGAP15 NQO2 AKTIP HIF1AN YIPF4 ZNF253 PCDH9 BNC2 RLIG1 STEAP2 TDRD12 HEBP2 STAT6 CBX5 ANKMY2 NEGR1 NLGN4Y APOL3 ZC3H14 MAPKAPK5 RBM34 CHCHD1 C16orf54 GADD45B ERCC6L2 USP6NL SZT2 DMRT3 C8orf34 CACNB3 DLX3 TMEM161B RTRAF ZNF99 USP48 MMP13 IGF2R NUP107 CLSTN2 IFNAR1 PSME4 AGO1 NTM TAB3 ARCN1 ZNF260 PRUNE2 ANGPT1 EZH2 CCN4 EYA1 ERO1B VTA1 UBXN7 MITF CADM1 RFPL4B IDNK CNTLN MARCHF9 SAMD4A TBC1D15 PCDH19 CGNL1 ACOT11 ATPAF1 HDGFL3 CATSPERE RAP1B SORCS2 GATA5 CHST3 ARFGEF3 EIF3F RC3H1 TMEM117 TRIP12 SLC8A1 SNX10 FIGLA NEDD4L ARIH1 BMPR2 PHACTR2 MBNL3 MAF DYRK2 PPARGC1A GANC IAH1 FAM20B KLF12 PCDHB16 GINS4 RBMS2 ZNF558 CASK SLFN5 ADGRG6 TRIM11 ABCC5 SLC38A9 OSTC NT5E SLC1A1 SLC6A20 ZNF69 KIAA0319L ECM2 CCL16 SPRING1 BCL7B KIF2A DCANP1 GOT1 SYNJ2 F7 FBXL20 ZNF248 AK4 FOSB GATB PRLR RBM28 CREB5 GPR39 KMT2C MINAR2 LPP RNF213 GLG1 REPS1 NTRK3 VPS50 RNF212 RANBP10 FBXO3 GRB10 TNFRSF10C DEMA1 MYOCD NHLH2 VAMP7 WFDC13 SDCCAG8 CCDC82 PPDPFL ITGA10 ZBED11 NCK2 PARG ACSS2 DPH1 HLA-G CDC5L MAN2B2 SPIDR TIMM17A PDE1A TSEN15 BHLHE22 CNTNAP5 MBD3 FTO ZNF326 TC2N ZNF461 ZCCHC9 MESP1 DTWD1 CYB5R4 SEC31B ZNF121 ARID2 PCSK2 KCNIP1 PPP1R21 FKBP11 NFIB DSC2 KATNAL2 SETD6 ZBTB25 MTO1 PZP NCKAP1 CCDC186 TMEM9B ZNF829 FAF1 EPN1 RAB27B GOLM2 ZNF354C SPTLC3 GDF11 SEZ6L HPCAL4 WWC2 UBASH3B CDHR1 STK17B NEDD9 MS4A1 PTPN5 FBXL4 SLC32A1 ZFP37 ZNF394 NFYC ZFX SEC31A TCF15 ARHGAP11A RYBP WDR37 PAX9 KCNU1 GSR SNX4 PACSIN1 LTBP2 SLC7A11 FOSL1 TRIP13 SPAG16 KCNJ2 SCLT1 SIK3 PDZD8 QTMAN USP3 ZCCHC3 RICTOR DLEU7 FCRL4 AIG1 KCNN3 CLNS1A MRAP2 TSLIG2 MED14 PCDHGB4 NOL9 EDEM3 MED24 SLC12A6 PIEZO2 TAOK3 PPM1L ASS1 FZD6 RANBP17 ZBTB1 SLC38A1 ZNF568 GNAI3 ZNF112 SERPINB11 BEND4 USP15 CHST2 ST6GAL2 CEP250 PRKCH TTC33 NOMO3 MMP19 JAKMIP2 MCC CEP20 ZNF608 OLFM1 RBBP6 GPATCH2L TUBAL3 ITIH5 DDX42 TIMM22 ZNF449 PCDH17 HS3ST3A1 SPDYE16 ZNF264 GFM1 OGT VWC2 ELAVL3 POU2F1 GNA14 DFFA TGM7 SP4 RARS1 AASS SLC9C1 NBPF20 NPAS3 SIAH3 ZNF880 DCUN1D1 EEA1 ASXL2 HECW1 DCX SERTAD4 POLA2 AGBL2 WHAMM CHRDL1
Column: media-9.xlsx-GENE_all-Unnamed_182
Caption: the total 64 miRNAs identified, 50 had targets commonly predicted by all three software (**Supplementary Table 7**)

Genes (225): KCNJ2 ERO1A PHF24 BAMBI SLC30A4 C16orf54 CATSPERE DLG5 PLEKHA5 RFPL4B NFIB SCAI NYAP2 USH2A ROCK1 CLSPN CTSO ZNF626 ARSA WTAP CD44 RAP1B HRH3 FCGR1A EYA1 TMEM33 KCNIP1 PNPLA5 WDR6 GTPBP3 TTC39B PNISR TIMM17A WDR37 RPS23 CGNL1 OTX2 CDC14A RBMS2 CCDC120 TMTC1 NR2E3 NPDC1 FAM91A1 ST6GALNAC3 PKIA EFHC1 CD3G DOK6 GADD45B SLC24A2 NUGGC CCL28 RAP2C ABO PPM1L KCNC1 PRDM16 ENTPD1 RANBP10 PDGFA ADAM10 ARHGEF38 PLCH1 PRKCH SAMD13 CTBP2 IKZF3 ANKIB1 CSTF3 PRKCB INTS6L NMT2 LRP2BP NBPF14 SLC41A2 ADM5 ZNF716 OSTC FRMD7 EFCAB5 GNL1 LRRC10 BDNF STARD7 DMRT3 ABCB5 ZNF737 RNF212 ERBB4 VAPA SLC35F5 HLA-A MITF CCDC25 CREM NBPF12 EIF2S1 ZNF445 NHLH2 SLC35D4 NBPF1 CASK FOXD4L5 ZFP28 GATA5 ZNF506 GABRG1 MGAT5B ZNF829 FTO SLC30A8 SORCS2 CAMKK2 AIG1 SON ADGRG6 KDM8 MED14 SNX10 DPP3 SLA CASZ1 AP4E1 CHST9 OSBPL11 GATA2 ERCC1 TLCD2 FOXN2 ZFHX4 GLT6D1 NBPF9 TMEM231 PTPRR NBPF8 FZD7 A1CF NTM SPDYE6 GABRA4 MCC NOC3L AFG2A NBPF11 CLDN8 MAP7D3 PCDH7 TNFRSF13B C14orf132 ERG MECP2 KCNS3 RLN2 RAB27B ASH1L NBPF15 ZNF253 ZNF99 LARP7 F7 ARID4B BPNT2 KIAA1671 CD164 OLIG3 ARCN1 DUSP14 DUSP4 ZNF609 PPP4R3B AP5M1 IQGAP1 IFT70B PPARGC1A AMMECR1 WDR89 CPLX2 SLC16A7 ILDR2 VAT1L FAM168A PCSK5 TAT INO80 MOB3A SLC35D3 ZMYND19 FCF1 NOTUM OPRM1 DNAJC13 BHLHE22 ZBTB10 PTGR3 SLC6A12 ADAT2 FAM124A SPDYE5 BRINP2 DOCK5 ARHGAP11A PIGR BCORL1 UBOX5 TRIB2 CDON RTN1 CLEC2D DTX3L TMEM11 NBPF20 ZNF398 SIRT3 PTPRT RIMS1 SHISA7 GPM6A NPAS3 PLXNA2 L3MBTL3 CAMTA1 ADGRF1 THSD7A WDFY1
Column: media-9.xlsx-GENE_all-Unnamed_183
Caption: the total 64 miRNAs identified, 50 had targets commonly predicted by all three software (**Supplementary Table 7**)

Genes (29): ZNF778 RNF185 GLOD4 NFIA ZNF835 VMP1 ZNF35 JUND ITGA9 CLEC4M ZNF230 MUC13 CARHSP1 OR4E1 KHDRBS3 EMC10 ZNF559-ZNF177 TMEM52B FLRT2 SLC19A3 SLC10A2 FEM1A UBASH3B GALNTL6 ITGB3 SOCS5 TBKBP1 DLG2 CLK4
Column: media-9.xlsx-GENE_all-Ov_miRNA_EV_62
Caption: the total 64 miRNAs identified, 50 had targets commonly predicted by all three software (**Supplementary Table 7**)

Genes (296): ESRRG ACSL4 SYT9 PLCB1 MTCL2 CNGB1 CNNM2 GABRA1 PRDM15 EPN2 LIG3 ADRB3 SEZ6 ACIN1 ADAMTS17 ROPN1 ZDHHC6 XRRA1 GCNT4 FCHO2 EYA1 ZSCAN12 KMT2E ZFP36L1 PARG ZNF142 JAKMIP3 VWA3B GPATCH8 NKD1 TSC1 MAPK7 ABI2 SHANK3 TBKBP1 MUC12 PRMT3 GPR63 PAWR IKZF3 DMRTA1 PLBD2 NDUFV3 LPP EXT1 TPM4 ZKSCAN8 SLC24A2 ZDHHC21 AXL RANBP17 PPP4R3A ATXN2L INPP4A CNTN3 SLC25A13 ZNF189 RIMS1 GDNF EIF2AK1 FMOD TMPRSS11D LMAN2L HDHD2 ADAMTS20 IPO9 KCNC4 UNC5D TCF12 ADD2 MRPL47 DAZ3 DAZL BMP1 AADAT SLC38A3 ALPK1 ATG5 TSHZ1 BMP4 EFEMP1 VEZF1 NAA30 ETV1 STK17B PJA1 ZBTB37 EXOC6 UTY PMFBP1 SLC30A10 FBP2 QKI SCAI DAZ2 ZNF317 DAZ1 ANXA11 HMGA2 XPO1 UBE2I SMARCE1 COX16 P2RY1 KIN TRIM56 CCDC152 DCX ZCCHC12 SHISAL2B ALG14 ATRNL1 SLC36A2 UNC79 HUWE1 CHD2 LILRA2 ATF7IP MPV17L RAB10 CSDE1 SPATA18 CDK8 SHISA7 UHRF2 DAND5 HEG1 TXLNG CRYBA1 KCNMA1 PPP2R2D NFIA IGF2R GPD1L UFSP2 ZDHHC17 BMP3 TM9SF4 EIF1AY DNAJC2 GRIN2A RHBG LRRC8C AR KHDRBS1 KERA SRRM4 ZCCHC18 AMOT MLH1 PABPC5 FRMD6 PADI3 EIF4E CACNA1C MRPS14 NEGR1 FBXL14 TPTE2 HCN4 XKR4 ROPN1B TDRD3 KMT2C GDF11 NUAK2 HOXB3 TRMT11 RRM1 ARL15 VPS41 VMP1 TRIM67 TMEM184B CAMK4 FANCG PTPN1 PDZD2 ITGA9 RTKN2 NUFIP2 CTAGE1 SLC8A2 PIK3CB FAM241A UBASH3B KIF5C DPT NCKAP5 DDC HP1BP3 LRMDA CEP78 ZC3H14 FGF2 YY1AP1 LMO4 HIGD2A PON3 MEX3A EIF4E3 AP3B1 MCM2 AXIN2 ERVFRD-1 PURA LHX6 TIA1 LMAN1 PCARE ATP10A ABT1 DNM3 FNDC5 DAZ4 SRPK1 IQCH RIMBP2 ZNF146 MBNL1 FBXO33 CLVS2 FAXC NDST3 FIGN INSM2 CHST9 FAT3 NUAK1 ZNF81 BMAL2 FAF2 CDH6 KCTD16 ZNF483 CPEB2 PAH VCAN RHOBTB1 SMIM15 CADM1 LIN7C NAIP TUBD1 CFL2 GNAI3 GPR173 AVIL SLC5A7 ZNF226 PSME3IP1 VPS13D ATP2B2 RBM23 SFXN1 TRIM26 ACOT11 LRATD2 PRUNE2 VAX1 MPHOSPH10 RSPO3 DHX33 RBFOX2 EBF1 CARD8 FADS1 SUGT1 PKNOX2 EMP2 SPINT2 PSTPIP2 DERL2 SEC14L6 LOC124900286 ZNF35 ATXN1 KDM6A AKAP11 FGF13 METTL9 NSD1 GRIN2B CTXN2 LPAR1 KLHDC8A NEK4 PLCB4 NEDD4 SPPL3 RFTN2 ARIH1 RYBP R3HDM1 ANTXR2 CASZ1
Column: media-9.xlsx-GENE_all-Unnamed_185
Caption: the total 64 miRNAs identified, 50 had targets commonly predicted by all three software (**Supplementary Table 7**)

Genes (109): TPM4 MSL3 VCF2 UPF2 GYS1 SEMA6A CAMK2D DAZL UNC5D HSDL2 RFTN2 TSHZ1 ANKRD22 FCMR DAZ4 FBXO30 AREL1 UBE2G1 RTKN2 DDHD2 SPMIP2 ATPAF2 MSTN LARP1B PARG CD160 TMEM132D P2RY13 RPS6KC1 DAZ3 DPT KCTD16 CRYBA1 PDZD2 PSG1 MBNL1 VAX1 VEZF1 IPO9 RORA STK39 NIPA1 EMP2 SANBR SARM1 P2RY1 PRUNE2 NCBP3 DAZ1 TCAIM PIK3AP1 GABRB3 SMIM14 GPR26 PDE4D BLOC1S6 NEDD4 SIGLEC9 R3HDM1 SEC22A SLC6A13 STX17 RSPRY1 SLC6A14 KIF6 SLC36A2 MRPS14 ZNF442 SHANK3 EIF1AY ERBB3 ZCCHC12 ZNF74 ACLY SLC5A7 ZNF44 ZDHHC17 GLT8D2 CPEB2 PCP4 BECN1 ZNF135 DAZ2 ANXA11 CSDE1 YTHDC1 TAP2 RFC3 KCNMA1 ETV1 RYBP LRRTM2 XRRA1 PABPC5 ZCCHC18 DISC1 SEMA3E PLCB1 YWHAG SPPL3 IGF2BP1 CHRNA5 LYRM2 ZNF185 ZNF189 FMOD LMO4 PPP4R3A LIFR
Column: media-9.xlsx-GENE_all-Unnamed_186
Caption: the total 64 miRNAs identified, 50 had targets commonly predicted by all three software (**Supplementary Table 7**)

Genes (259): DEPDC5 TRPC3 TSC22D4 DPEP2 DENND6A ZNF589 EMD OTUD3 DENND6B EDA2R SH3TC2 IL16 TRRAP ZNF75A CIITA SETD7 SRRM4 ARFRP1 CTNND2 D2HGDH KCNJ5 RARG ZNF483 ESPNL MPDZ NTAN1 LRTOMT PCMTD2 ZNF708 ABCB4 TYRO3 FZR1 ARHGAP19 NUPR1 ZNF225 MAGI2 GAS2L2 ZNF229 ONECUT3 SFXN3 TRAF1 CLSTN3 SLC45A3 GOSR1 PPIP5K2 GRIN2B FGF7 ARHGEF9 TNS1 ZNF141 PIEZO2 GSTCD AZIN2 ITGAX OR8I2 ZNF648 CDKN2B ZNF480 RAB3B LRRC10B SNX27 ATP13A4 ADH5 SPAG11B LHFPL6 ITPRIPL1 ARFGEF3 DCTN5 ECH1 CDC25C TTBK1 GPHN CD93 OR4K17 SASH1 PNMA5 LMBR1 XPOT KCTD19 ATP5F1E RAB43 PRR12 RAB11FIP5 TSPAN3 HGS CD226 TUBA1C LEFTY2 MTARC2 HDDC3 CRAT PLXNA1 ARPIN ERGIC1 TPP1 ABCC5 SP9 SMOC2 ENPP1 IGF2R PSG9 ATXN1L PTPRH ZNF106 RHOF MYO1G HERPUD1 EFHC1 SHC3 TMEM8B SLC19A3 CKAP5 TMEM178B S100A7A SMUG1 CNTRL ZNF230 WEE2 ZNF441 NR2C2 ETNK1 KCNN4 QSOX1 ARHGAP6 ATP10A PHKB ELFN2 SHPRH SRC LUC7L RGS11 NME6 SLC25A48 TERF2 PUS7L TRIT1 SMPD1 NLGN3 ZBTB7A HTR4 METTL9 SPAG11A RHOT1 PIAS2 NAA30 RBM23 ZFP62 TRPM1 RNF130 RIMS2 CMTM3 PLEKHG3 DGCR2 TET2 CACNA1D ZNF500 SYNE3 ZNF343 ITPKB PAX5 KANSL3 CCNF SLC9A5 HIF3A PDE4D BTN3A2 TAL1 DBNL CBX6 ZNF23 ZNF226 UNK ZNF689 STRA6 WWC3 SEC22C ALDH1L2 CCDC107 PLK5 ISY1-RAB43 TLCD4-RWDD3 PROB1 CHST3 BRD8 HNRNPLL NKD1 AFAP1L2 SLC9A8 SPNS2 MOCS1 KLHL21 LRRC51 SLC13A1 STX7 RTL6 LSM12 ZNF233 SNX21 DNAL1 TTC39B NGRN ALDH1A2 B3GNT7 MRPS33 TRAPPC5 ZNF415 VWA3B SLC39A7 SPINDOC FER DDRGK1 ABL2 HECW1 FGL2 ASB1 MARF1 NT5DC3 TTC27 OR2F1 ADD1 LMBR1L BTN3A1 TDRD3 DEXI SOAT1 OR2V2 SMURF2 ZNF74 ORAI2 ITM2C PI15 VASH2 SMAD2 ZNF556 SFXN2 TMEM250 TMEM167A OXTR PPIL2 WDR70 PZP PGBD5 TNRC6A CAST ZNF391 ZNF606 TEPSIN IQANK1 YEATS2 SIAH3 TSPAN14 KRT72 CHD9NB SEC14L5 SACK1F NFKBIZ TMC6 SETD2 GNAI3
Column: media-9.xlsx-GENE_all-Ov_miRNA_EV_63
Caption: the total 64 miRNAs identified, 50 had targets commonly predicted by all three software (**Supplementary Table 7**)

Genes (1177): PPM1A AFF2 CREB3L2 RAB11FIP5 FZD5 CPD PRTG PPP4R3B WASHC4 CCDC14 NLN SNAP91 RGPD8 UCHL1 NBPF10 UBE2W EFNA3 KCNC4 NFIA LANCL3 SEC62 TMPRSS11F FAM53B SLC44A1 TRIM66 RUFY2 SLC2A2 MEN1 ANKUB1 INTS9 TRHDE ARID3A UTY TAT S1PR3 POU2F1 BAHD1 ZNF322 ZNF527 DDX5 CEP63 PCDH9 RNF111 PELI2 STXBP5 RAB27B DNAL1 NABP1 PCDH12 PIK3R1 NOX1 MECOM CUL2 ROBO1 IFNAR1 WDR47 PRR13 GLG1 NFIB NDUFS1 ZBTB25 EIF3J PPP1R3D EXO5 MYH10 STARD9 DR1 THNSL2 THRB AQP9 RAB5B UBXN2A POC1B RPS6KB1 RANBP17 PLAGL2 HSF5 SETD3 SEC22C DENND6A FCHO2 HAUS6 POLR2M ACVR1 RAB11FIP2 DYNLL1 KCNA6 CACUL1 KDELR2 PCGF3 SLC12A5 PHF14 GLI3 PGGT1B IRAG1 ELN IL7R AGO4 MAPKAPK5 APPL1 DCLK1 RHEB SKIDA1 POLM SPRYD4 TCF7L2 CYP4F12 B4GALT4 NPTN SEMA5A CEP120 NR4A3 CNNM1 PRPF40A GABRA4 PCMTD2 IL17RE PIK3R3 EZH2 KPNA6 HOOK3 SKIC8 UBE2G1 BEND3 FLVCR1 GABRG1 SETD2 NFYA TMEM213 ZPR1 PCNP SH3TC2 CSPP1 TANC2 ACTRT1 PTEN RPAP2 SELL RALGPS1 PTPN14 CNOT7 ZNF45 THADA RRP36 LMBRD2 CCDC88A SAMTOR USP31 KIF21B AP5M1 DCTN1 AP2B1 ZNF525 FKBP1A STX11 WNK1 RIF1 PEAK1 ZNF678 HSD17B4 FGL2 SFRP4 GUCY1A2 DLG1 RAI14 UBE2K STRAP TUBA1B CPEB3 RGPD5 ORC2 TSNAX PNPT1 DNER PAXBP1 PLEKHA3 DGKH TRPV4 SLC35A5 RUBCN DARS1 AMER2 ZNF705D RAB2B ARIH1 VGLL3 LIN7A ZNF233 ZNF627 CAB39 DESI2 H1-0 SORBS2 REXO2 WDR7 VCPIP1 TBC1D15 TRDMT1 TPT1 RAB3B SAXO2 TCP10L IFIT3 MTURN WIPI2 ASNS CPLANE1 FOXG1 ASXL3 ARSD RIOX2 SRGAP1 MTCL1 NSD1 TTC7B HELB POU4F2 LHFPL5 QTMAN DCAF4 AKAP13 RGS20 RIOX1 SESTD1 TM4SF18 CLEC1A SYNPO2L MED14 MEF2C JAKMIP2 ZNF23 PCDH19 HNRNPA2B1 SANBR HERC4 ZC3H6 EVI5 BMPR1B RINT1 CYB5R4 RASGRF1 RUNX2 ESRRG CAMK2A RIMS2 SLITRK5 ATE1 MCOLN3 JADE3 B4GALT5 NHSL2 ZSCAN25 CSNK2A1 ZNF583 UBE3D DSC2 DSN1 COA1 TMEM44 CEP68 PLPBP MAGEA10 PKNOX2 ZPLD1 CHCHD2 DPY19L2 KCNA2 PSD3 TSLIG2 MGST1 LHX9 SNX27 ZC3H12C NCAPD2 ARL15 LRRC20 SMARCAD1 MYO5C TMEM65 MEX3B SP4 ADNP HSBP1 MON2 KCNN3 LAMTOR3 AGO3 KLF7 NREP ZNF593OS HYCC2 PCNX2 ZBTB43 ZNF704 EIF3M KIF5B CLEC12B FSD1L AAK1 TLCD4-RWDD3 KPNA1 PIGF AMZ1 MTMR12 FBXL3 DGKI GLO1 EML6 DDI2 ZIC5 WHR1 ADAT2 GDA BMPR2 KPNA4 KLLN PLAT TTF2 SPTLC3 EIF4G1 SLC5A3 AFAP1L2 MYO5A RRP8 CUX1 GPN2 PLEKHA1 KLHL9 DENND2C TMEM135 MAP6 RCOR1 ERCC4 PPIP5K2 UGT3A1 SMURF2 PLEKHB2 CIP2A RICTOR CCDC184 BAG5 ATL2 KIF6 NANS RGCC CCNG2 ZEB1 USP3 CHML SAMD13 KLF3 PNMA5 LY6K EZH1 MYO3A STX7 LONRF2 ZNF226 WSB1 DNMT1 ZC3H11A RCBTB1 RAB6A RNF32 SLC35B4 ZNF514 TLR7 ADRB2 SMAD4 DMD NFAT5 ZNF285 ELP2 COBLL1 UBE2R2 ONECUT2 CCNC SESN3 RNF138 HEMK1 ATXN2L CBY1 REV3L BPY2 ESR1 ALDH1A2 DDIAS CMC1 TRPS1 CCDC150 CRB1 MRPL42 IGFL3 SNX11 IGSF22 SSR1 ACAP2 LPAR3 PTCD2 HECW1 COL20A1 BICDL1 ITPRID2 DDR2 CEP192 ZFY RNF150 PDGFRB WT1 ETNK1 RB1 ELAVL2 WIPF1 ASTN1 IMPACT BPY2B SUGT1 CATSPER2 HCAR3 FAM47E LRP8 ZNF208 ZNF292 RPS6KA1 UBE2B NDUFA9 EML4 HDAC9 KLHL41 PAQR5 ACOX1 ADCK5 DNAJB14 WTAP RASA1 NTRK3 ADAM9 ZNF181 B3GALT5 GOLGB1 ZMYM3 BLCAP ZBTB10 ITSN1 KANSL1 RAB6B SLC8A1 ZFYVE26 FNDC3A PAQR3 E2F3 KIF20A CHD6 ZYG11B ADIPOR1 C17orf75 THAP11 MAGEB6 ZNF547 BHLHE22 FAM193A ZNF230 SPAG9 ATP8B4 INTS4 STAT3 CANX FANCG ABCD3 SYT14 LRRC28 BACH2 NHEJ1 PTPN21 RORA PDS5B LRRC3 SCYL2 LTBP2 SYCE1 HIPK1 RO60 EPB41 CA13 ARHGEF6 MKI67 KLHL15 CAST CLVS2 ZNF184 GOLGA7B MAGEC1 TTC28 GABRA5 ALKBH8 ATL3 RUFY4 USP8 KPNA5 FST EIF4E CCNT1 GLCE MCTS1 ZDHHC17 QSER1 GNRHR GAS1 ASTN2 RC3H2 FRMD5 PPP1R3A SAV1 ARHGAP29 GRIA3 AVL9 SPCS3 ZNF705A RBM33 ZNF827 PIGK MPDZ CSRNP3 GSE1 BPY2C CNR1 HCFC1 LRIG3 SLC25A40 FOXJ3 MMP13 PPFIA2 CAB39L ALAD MC2R GPATCH1 CEP97 AVPR1A SRGAP3 MCMBP MGAT4C SON PARP6 TMEM39A VWCE HOXA5 FUT9 LYST GPR61 ASXL2 ILDR2 KIDINS220 POGLUT3 GOLPH3L CHEK2 NUFIP2 CYB561A3 KLF9 ZNF207 SHPRH SUCNR1 NDUFAF5 DMRTA1 MDGA2 MYBL1 ZNF707 INO80 XPO4 INTS10 SPX OTUD3 SYNE3 PPP1R13B SNX25 WASF2 PSME3 DIS3 ARL6 PPP4R1 NEU1 NSUN3 AFF1 SCUBE1 GIT2 COL5A2 ZNF189 RGPD1 PITPNA ARK2N FIGN BRCA2 FAM76B PLXDC2 DHRS11 ADCY4 FAM204A CCDC85C RPL14 ATG16L1 WNK2 GNG12 PPHLN1 RAB22A TRMU AKAP6 RAP1B SKA2 HEG1 DRD1 PGAP1 KDM3A ETV1 SMNDC1 AFF3 ATRX ACSL3 BTN3A2 TFDP2 WDR62 CILK1 FGF13 MTMR4 PI15 AMZ2 ZNF264 NSD3 NF1 HAT1 ZBTB21 RNMT UTP18 DNAJC3 TMEM64 IQGAP1 NR3C1 SCO1 HCAR2 KIF21A CCDC91 TAFAZZIN RBM27 SMARCD1 RFX7 DGKE PANK3 DAB2 RUNX1T1 RXYLT1 GDAP2 ADARB2 FAM149B1 UBXN7 LIMD1 SLC23A2 KMT2C TIMM22 UST N4BP2 LRCH1 PPP2R1B PAN3 EPHA7 STRN RBM39 STXBP5L RRM1 RAB5A CALN1 USP38 UBE2A RSF1 C18orf21 ALDH2 AKAP1 ANKRD26 TMED3 TMOD2 RIMOC1 SCAPER KIN KCNE5 PHTF2 PCDH15 SMU1 ZNF24 TET1 ME2 N4BP2L1 AP1S2 NUDT4 SLC45A4 DNAJA1 RGS17 AASDH PTHLH MYEF2 GDF11 PDE4DIP SCYL3 HNRNPD SCP2 SLC22A5 ALG11 TAOK3 PPFIA1 RNF217 PTBP3 PLAG1 FXR1 KCTD19 TPBG IFI44L SYNPO CPEB2 UPF2 ZNF557 ASRGL1 MTMR2 PIK3CB ZNF616 CCDC117 NUDCD1 PCBP2 TFAP2A CSMD1 SASH1 RABGAP1 CDK6 GRIN2B ERGIC1 PDIA3 MTPAP GAB1 ATP8A1 MOB1B MBNL1 HMGB2 ZNF652 FARP1 MINDY2 ZNF263 GRIA1 GCC2 DIS3L2 TFDP3 MRPL17 PRR23C TAOK1 CADM1 YAP1 TMEM255A NTPCR ACACA ZFR WDR6 KREMEN1 PFKM MECP2 FKTN DIDO1 ANK2 DGCR2 DAPK1 GCNT2 ZNF451 INTS8 ABI2 GRM8 PGPEP1L PDE4D ATP11A PUS10 MPP2 ABHD13 DGKK CDHR3 SSX2IP RBM25 C5orf63 LSM14A ZNF148 ZNF800 RAB3IP SAMD12 FNDC1 G3BP2 PIK3C2A ZNF445 MED13 TGOLN2 LCOR CYP2R1 SWSAP1 AUTS2 TNPO1 CECR2 ANKRD50 EXPH5 EIF2B5 METTL9 CPA3 NFASC USP28 EBF2 HOXD13 YEATS2 INO80D ERN1 HMMR HMGB1 TCTN1 RPH3AL SCAF11 CDC37 CEP43 EIF5A2 CSMD3 ALMS1 UBN2 DDX4 GNAI3 GPR137B BRD8 CYLD BUB3 DDHD1 TNRC6A MTPN C10orf67 SND1 TGIF1 NCOA2 CIMAP3 ARL14EP PPM1E EYA1 COA7 RNF152 ZNF844 LAMP2 DDX55 RPRD2 TGS1 APOLD1 ZBED3 KMT2E FAM153A CRTC3 NCAM1 BMP3 ATP1B3 SCAMP1 INA GLCCI1 SMAD2 FAM171B TRPC3 MLLT3 JMY ZNF429 CENPI ZDHHC2 TMEM192 CCDC28A BTRC NOLC1 RNF169 HNRNPC CCDC66 EXOC3L1 DMTF1 DBNL TP63 NAA30 LMBR1 TNRC6B KIF15 TMEM167B SREK1IP1 CDK15 PRLR PSMG2 COIL CNTNAP1 ING3 CTAGE1 DIP2C ZNF69 DDX3Y ZFX POU6F2 TEX15 FNBP1L ZKSCAN2 RSPH9 PURB MRPS12 MAP1B SLC43A2 MLEC SOX11 WWC2 DBN1 THBS1 FUCA1 PIF1 PTBP2 WDFY1 MACC1 COP1 NAA50 TNNT1 AGL VEZT CDK8 OSGIN2 RRAS2 PPP1R36 ABCA13 BNC2 MAPK1 DDRGK1 TEPSIN CELF2 RASGRF2 SDHC CCDC88C CLINT1 SLC39A10 NRG3 MMP16 HDAC2 CPT1C TRIM44 CUL3 SNX29 TMED8 TXK ANKRD44 ZNF365 ATG2B THAP9 HNRNPH3 TEX14 CDK11B GCM2 KCNB1 TGM5 IRF6 PTPN22 INSR FYRD1 CDK14 KCND2 USP12 LHFPL4 SEC31B TRMT10A DISP2 ZNF705G IMPA1 ST8SIA4 NHLRC2 SLC7A6 YTHDC1 TENT5D LRRCC1 GRAMD2A CBL SNX22 ROCK1 CD2BP2 CEP350 DTWD1 CFAP97 BRD10 SFXN1 IREB2 CEP95 FLRT2 MBLAC2 HDGFL3 SMCHD1 KCNJ6 CCNJ TLK2 BMPR1A SECISBP2L CPEB4 FER GALNT8 TMX4 ABL2 MARCHF6 SBNO1 PHF3 DCP1B DNAAF9 IRAK3 PUS7L PSMA3 SAR1B SOBP ADAMTS5 MTSS1 INTS6 ZNF518A NR2C2 C7 LHX1 RFESD NCOR1 ZNF576 SACM1L ZSCAN16 PPP1R12B KDM7A ZNF655 RASAL2 TSHZ2 TOP2B TTPAL KALRN RAG1 SHOC2 PXDN TMEM87A ZNF415 EIF3E NCOA1 TMT1A ZNF709 MRTFB MAGEC2 PPP1R21 RIBC1 SLC9B2 B4GALNT2 KIAA0408 SMAP2 SLC35A1 TMX1 SULF1 ZNF250 RAB28 CHST2 ZC3H13 MSANTD7 CNBD2 ADAM10 MANBAL CYTH1 ZBED4 PRDM10 EI24 FOXP2 NSD2 GALR1 ZNF558 ZNF441 CD28 RPS6KC1 PKP4 ARHGEF39 CERS5 ZDHHC21 BACH1 IGF2BP3 POLR2J3 KAT2A SMOC2 ZBTB34 DYNC2LI1 S100A7A FOXRED1 GPSM2 PIK3AP1 ARHGAP20 LCLAT1 GPR31 DZIP1 ATXN1 C2orf69 FHIP2A PRICKLE2 ARL5B GAS2L3 SENP7 AGO2 GTPBP4 TDRD3 LSM11 RAB3C RGPD6 SPOPL HECTD2 SV2C ADAMTS9 CEP41 FRK PSMA2 TRIM13 PCDHA10 NBPF14 PIEZO2 PLEKHA8 CA10 NSL1 FBXO22 DEPDC1 CSNK1A1 ZKSCAN1 PCBP1 PRMT5 TRDN NFATC4 CRPPA PAX6 FBXO30 KCNQ3 GRAMD1C DRC8 NCAPG2 RTTN ZNF559-ZNF177 AJUBA PIAS1 TTC39B ENAH ATAD2B ADCY10 NKTR USP15 DCP2 ACVR2B MBNL3 VLDLR MAL2 TAPT1 BCAT1 FBXO40 WBP4 ZNF773 ERO1A NUPR1 ZDBF2 HAS3 ZEB2 JRK SEMA4A ERLIN1 ATP10A BTBD7 RBBP4 MIER2 CDK5RAP2 YTHDF2 ZNF675 SMURF1 ZNF229 GREB1L DLAT TM2D3 TUSC3 IGF2BP1 PHC3 ZNF572 KBTBD11 ZBTB44 XKR4 INTS7 EIF4G3 ZNF100 AKAP11 SMG1 ARHGAP6 RFX3
Column: media-9.xlsx-GENE_all-Unnamed_188
Caption: the total 64 miRNAs identified, 50 had targets commonly predicted by all three software (**Supplementary Table 7**)

Genes (259): TUT4 SFXN1 MIER2 CPEB3 USP24 C2orf69 MTSS1 CXCL14 CDY1B LTBP2 RPL7L1 MMEL1 NR4A3 HMGB2 DOCK4 CAMK1D DBN1 DAB2 SNX2 RAB6A DDI2 DENND6A MMP13 PLXNA1 C3orf38 UCHL1 ZEB1 KPNA1 MBNL3 EPB41L5 RB1 KLF8 NPAS3 KDM6A PIK3R3 PRKCB HECTD2 GDAP2 AGPAT3 PRR13 RAB3IL1 MED13 SLC2A13 FER NSD3 ATXN1 RUFY1 FAM78B GDA VDAC1 MEF2C PGAP1 CRTC3 ZFHX4 MYOC MAGEC1 FOXO1 HNRNPD RAI14 GMEB2 OGDHL TEAD1 PBX1 GUCY1A2 SENP7 NEGR1 SOBP PROX1 CALHM4 SRSF2 AMZ1 FBXO8 ZFR2 MYH10 COL5A2 PDE11A LCOR SORCS1 MAL2 RDX GABRA2 TLK2 ATP8B4 EMC6 BPNT2 UPF2 ZSCAN25 ADNP OSGIN2 DAD1 GALNT15 EYA3 RCOR1 NIPSNAP3B CHCHD2 ADAT2 CDKL1 CCDC82 GPR39 NR3C1 TMLHE PTHLH MLEC PLAG1 INPP5A SP4 DESI2 ZNF699 NCAPG LHFPL5 RIOX1 FAM76A MYO1D RUFY2 GSE1 UBXN4 ZNF365 PPP1R3A TOPBP1 SASH1 SUOX ERN1 HTR7 UBL3 TAGAP IL17A GABRG1 MAP1B CTNNAL1 ANKRD44 CDK5RAP3 DIP2C ZNF189 DIAPH1 TRIM37 ZFR RPH3AL ADARB2 GPR158 MTX3 R3HCC1L JUP MAGEB6 AGL ZC2HC1B CCDC88A TXNDC9 BLNK INSR NWD1 DENND4A ZNF711 ZNF250 MAP7D2 RAB27B ASPHD2 CCNC RHEB ARK2N SLC35D3 WAPL HOXD13 PRICKLE2 CHST2 TMEM87A KDM5A CUL3 WTAP DCUN1D3 SCAF11 USP29 CSMD3 MAPK1 RFESD SEMA4A ACOX1 RNF169 ALG5 ATAT1 CYTH1 SANBR PGBD5 LHX1 ZNF322 ELN ZNF763 ABCD3 EFCAB11 GAS1 CNTN5 STAT4 BMF LIMD1 EIF4G3 ZNF844 HNRNPA2B1 ZNF124 STRAP CCL28 SEC22C MANBAL POC1B CNKSR2 N4BP1 SHISA9 ADAR ZNF652 PTPRJ KCNA6 SGO1 ST8SIA4 ARHGAP21 PAN3 ZNF175 HSPD1 TIMM22 IGF1R TAOK1 BRCA2 CACNB2 TEX35 DNMBP CD247 FN1 EXPH5 SND1 ZNF169 SRGAP3 TM2D3 SMARCD1 UBE2A KDM7A CAMSAP2 SEMA5A SCARA5 THNSL2 TFDP1 CEP350 SLC35B4 ZKSCAN1 SERPINE3 USP34 FAM234B GLS2 MGST1 EEIG1 ZMYM3 DDRGK1 ZEB2 NPTN SYNPO SCN7A ZNF860 PCDH12 SV2C PTPN11 CYLD MTCL1 KANSL1
Column: media-9.xlsx-GENE_all-Unnamed_189
Caption: the total 64 miRNAs identified, 50 had targets commonly predicted by all three software (**Supplementary Table 7**)

Genes (333): LPP RGS7 RETNLB TYW2 RGPD1 SH3KBP1 CCDC177 AGBL4 BBS2 PIRT RNF182 MYO5A CEP68 MPLKIP CHRNB2 SHB KCNMA1 CCNQ IL22RA1 SLC35D2 SLIT3 DBF4 JMJD1C CISD2 LZTS1 MTMR12 SCN5A UGT1A10 GRIK3 CCDC157 COPZ1 PTPN4 NPHP3 ZNF670 DVL3 C1RL BCL7C WDFY2 SUFU PHF20 TTL PSMF1 VCP CYP26B1 ABHD14A-ACY1 SLC30A2 HIC2 FEM1B SLFN13 REPS2 PIK3CA ENPP5 VPS13B RS1 CCDC127 RXYLT1 HRH2 WTIP KRTAP5-4 RBM48 ABAT PIK3C2A KCTD13 ILDR2 MPDU1 EFTUD2 FBXL12 INTS3 BTBD9 CYP2C9 FLRT2 TLN2 OAS3 SYTL4 CMKLR1 TEX13D SERPINB9 NUP155 TEAD1 ALDH8A1 ATF7 MLYCD PRR23D2 FOSL2 RAD51C MINAR1 CFAP221 PDZD11 ZNF501 DBH RGPD2 PRR23C TRIM52 KLK1 GGA3 TMEM14B SYNC ZNF444 STXBP5L GARIN2 NCAPD3 UHMK1 RGP1 TRPM3 IKZF1 G6PC1 ICAM4 BRD7 MMACHC MRPL52 BMPR1A NEK9 DNALI1 GAB2 PCNX2 YIPF6 LRRC51 DIDO1 ZNF697 DPYS BRD9 BRCA1 PTPDC1 EIF4G3 ZNF213 ZBED8 DCC CNNM2 CAMK2G MED17 SON WDR27 LPAR1 AKT3 HOXA7 PTPRB MLH1 ATG13 CDKL5 PLCXD3 ZNF70 IKBKB ZBED1 SOHLH1 CEP43 ACP6 MYBBP1A CD82 VDR ZNF385D DNAJC13 CALML3 ITGB1BP1 SERINC3 TF ZNF619 ZFP28 ARHGEF28 PRR3 ATP6V0E2 SCN3B SSPN CTDSP2 SFMBT2 PHC1 FBXO21 SENP5 CXorf38 NAP1L1 ARL3 CXCL14 ZNF844 KCNH8 SPEM2 THRB SNX13 ENGASE CBR1 SLC25A48 PCDHA10 PDZD7 OVOL1 CDK12 UGT1A1 KCNIP2 FOXN2 GRAMD1B PPFIA1 DLG5 NHSL2 EGR3 PMS1 COLEC12 BNC2 NBDY TEC MGA LBR TTLL2 RGS17 CCDC13 FER DUSP8 KRTAP4-6 ZNF316 KHK PHLDB2 STUM RTTN WDFY1 DHFR IFITM2 STKLD1 ADCY2 PKIG CCDC88C VWCE CDK19 TRNT1 GBF1 SEPTIN14 TMEM108 JAKMIP3 TSPAN1 NARF POLR3A SWAP70 TPP1 SPSB1 ZNF37A ADCYAP1R1 TAF8 RBBP4 RFLNB LNPEP MYO5C ADAMTS16 FGF14 HK1 HIVEP3 NAA60 TUBB MAX AUTS2 ETV6 DPP9 NRROS MACF1 PCBP2 MAPK9 UBAP2L TBCK CACNA1D OR51G2 SCARB2 SMIM7 GK SNX8 UAP1L1 MORN1 ENPEP MPZL3 SHISA6 TBL1XR1 CSNK2A2 ZNF746 AMIGO1 SFXN4 ASPG MAP3K19 SLC9A9 KIZ CRIPT ERLIN2 FAIM2 PREX2 CCDC197 CARD19 P2RX3 SIK3 BHMT TPBG ADCY1 UTP4 DCPS FPGT AOC3 SLC39A9 ACSBG1 KCNJ15 MGAT1 BCL2L15 TXNL4B INO80 OVOL2 LIMD1 QSOX1 SYT2 ADD2 ARHGEF19 PAPOLA KRTAP5-7 PRDM11 UNC45B PRKRIP1 PAPOLG ZNF718 LHFPL4 NAB2 FAM241A C1orf159 DBT FERRY3 RASA4 TRIM66 CNOT12 GPR107 DHFR2 NPFFR1 LY6G5B ENSA HEPACAM PPP1R12B SLC6A19 SESTD1 PPME1 CRK RABL6 RSF1 LIMK2 RWDD1 NDRG3 IQSEC2
Column: media-9.xlsx-GENE_all-Ov_miRNA_EV_64
Caption: the total 64 miRNAs identified, 50 had targets commonly predicted by all three software (**Supplementary Table 7**)

Paper: PMC10245807 (part 19 of 20)
